Paper: PMC3126805
Gene lists read by software from the paper's tables and supplementary files (Rummagene). Names were converted to human gene symbols, whatever the organism studied; row order is not kept.

Column: pone.0020980.s008.xlsx-Feuil1-Gene_Symbol
Caption: to the upregulation of 28 genes and downregulation of 58 genes (fold change >2, **Table S3**)  List of the genes deregulated (fold change FC>2) upon miR-210 repression in MDA-MB-231 cells.(XLSX)  Click here for additional data file
Genes (24): ABAT APOBEC3B AQP3 BST2 CACNA2D4 CCL2 COL8A1 EFEMP1 EHF F2RL2 FGF1 GRAMD2B HSPA1A ITGB2 KRT81 KRTAP2-1 MAGEB2 MATN2 NANOS1 NEDD9 PDE9A PLEKHA7 TNFSF18 WDR72

Column: pone.0020980.s007.xlsx-Feuil1-Gene_symbol
Caption: of 897 genes and downregulation of 922 genes upon miR-210 overexpression (fold change >2, **Table S2**)  List of the genes deregulated (fold change FC>2) upon miR-210 overexpression in MCF7 cells.(XLSX)  Click here for additional data file
Genes (1487): AASDH ABCA5 ABCB9 ABCC3 ABCD3 ABCG1 ABHD11 ABI1 ACACB ACO1 ACSL1 ACTB ACTR2 ADAM10 ADAM9 ADAP2 ADCK2 ADI1 ADM ADPGK ADPRHL1 ADPRM AFG2A AGA AGBL5 AGFG1 AGO1 AGO4 AHNAK2 AIDA AIF1L AJUBA AKIRIN2 AKR1C1 AKR1C2 AKR1C3 ALDH18A1 ALDH3A2 ALDH3B2 ALG1 ALKBH8 ALMS1 AMDHD2 AMFR AMMECR1 ANAPC5 ANG ANKFY1 ANKLE2 ANKRD10 ANKRD18A ANKRD36B ANLN ANP32A ANP32E AOPEP AOX1 AP1S3 AP5S1 APH1A APLP2 APOBEC3B APOOL AREG ARF1 ARF6 ARFGEF2 ARFIP1 ARG2 ARHGAP11A ARHGAP29 ARHGAP5 ARHGDIB ARHGEF39 ARL6IP5 ARL6IP6 ARMH3 ARPC4 ARPC5 ARPP19 ARRB1 ASAH1 ASF1B ASXL1 ATF1 ATF5 ATG5 ATL2 ATL3 ATP13A3 ATP2A3 ATP2B1 ATP5F1C ATP6AP2 ATP6V0E1 ATP6V1A ATP6V1C1 ATRIP AVEN AZIN1 B2M B3GNT2 B4GALT1 BANK1 BBS10 BCAT1 BCHE BCL2L11 BCL6 BCLAF1 BCR BICD2 BIRC5 BMAL1 BOK BOP1 BRAP BRCA1 BRCC3 BRD3 BRIP1 BRMS1 BRWD1 BST2 BTN3A2 BTN3A3 BTRC BUB1 C11orf71 C1S C1orf174 C1orf53 C1orf56 C21orf91 C5orf22 C6orf62 C8orf82 CA12 CAB39L CABLES1 CACUL1 CALM3 CALR CALU CAMK2B CAMTA1 CAPN7 CAPRIN1 CARD8 CARMIL1 CARS1 CASP6 CASP8 CAT CBX6 CC2D1A CCDC137 CCDC170 CCDC85C CCL5 CCN1 CCND1 CCNE2 CCNF CCNG2 CCNJ CCNL1 CCT2 CD2BP2 CD46 CD47 CD9 CDC25A CDC25C CDC27 CDC42 CDC42EP4 CDC42SE2 CDC50A CDC5L CDCA2 CDCA7L CDH1 CDH18 CDK12 CDK2 CDK5RAP2 CDK7 CDK8 CDS2 CDT1 CDV3 CDYL CELF1 CENPF CENPN CENPO CENPU CEP70 CFL1 CFLAR CGGBP1 CHD1L CHD3 CHDH CHMP1A CHMP1B CHMP6 CHPT1 CHRNB1 CHST12 CHST14 CHST6 CIP2A CIRBP CKAP5 CLCA2 CLDN3 CLDND1 CLEC11A CLEC3B CLGN CLIP1 CLMN CLN5 CLN6 CLTB CMPK2 CNOT1 CNOT12 CNOT8 CNPY2 COG3 COMMD10 COMMD9 COPA COPS8 CORO1A CORO1B COTL1 CPAP CPM CPSF6 CPT1A CREB1 CREBRF CRIP1 CRK CRTAP CSAG2 CSNK1A1 CSNK1E CSNK2A1 CSPG5 CSPP1 CSTA CSTF2 CTDSP1 CTNNA1 CTSC CTSH CTTNBP2 CTU2 CUL5 CXCR4 CYB5B CYB5R3 CYBC1 CYP1A1 CYP1B1 CYP2B6 DAPK3 DAZAP2 DBT DCAF16 DCAF7 DDOST DDX11 DDX20 DDX28 DDX3X DDX42 DDX51 DDX52 DDX54 DDX60 DDX60L DEF8 DEGS1 DFFA DGCR8 DHFR DHRS13 DHX15 DHX37 DHX9 DIAPH3 DICER1 DIMT1 DIP2A DLG1 DLK1 DMAC2L DNAJB1 DNAJB14 DNAJB4 DNAJB6 DNAJB9 DNAJC1 DNAJC10 DNAJC14 DNAJC4 DNMT3A DOHH DOK3 DOK7 DRC8 DSG2 DSN1 DSTYK DTD2 DTNA DUSP4 DUSP8 DYNC1H1 DYNC2I2 DYRK2 DZIP3 EBP ECHDC1 ECT2 EDEM3 EFHD2 EFNA5 EGR1 EGR3 EHD1 EID1 EIF2AK2 EIF2S3 EIF4A2 EIF4B EIF4E EIF4EBP2 EIF4G1 EIF5A EIF5A2 EIF5B ELOVL2 EMC1 EMILIN3 EML3 ENO1 ENSA EP300 EPB41L4B EPC1 EPHX4 EPOP EPRS1 EPS8L2 ERCC8 ERG28 ERGIC1 ERLIN1 ERRFI1 ERVV-2 ESYT2 ETNK1 ETNK2 EVL EXD2 EXOC4 EXOC5 EXOC6 EXOC7 EXOSC2 EXOSC6 EZR F11R FAABTP FAAP20 FAF1 FAM120A FAM174B FAR1 FAS FBRSL1 FBXL17 FBXO5 FBXO7 FBXO8 FBXW7 FCF1 FDFT1 FEN1 FERRY3 FGD3 FGFR1 FGFR1OP2 FGFR4 FH FIGN FKBP1A FNBP4 FNIP2 FOLR1 FOXM1 FOXO3B FOXP1 FRK FRMD8 FRS2 FRYL FST FSTL1 FSTL5 FTH1 FUS FXR1 FYTTD1 G2E3 GAB1 GABARAPL2 GABRA1 GABRB2 GADD45B GALC GALM GALNT6 GAPDH GART GAS2L3 GBE1 GBP1 GBP3 GDAP1 GDE1 GDF15 GDI2 GEN1 GFER GFM2 GFOD1 GFPT1 GGA2 GGT6 GHITM GHR GINS2 GINS4 GLRX GLUD1 GLUD2 GMEB1 GNA11 GNA12 GNA13 GNAS GNB1 GNG7 GOLGA2 GOLGA7 GOLGA8A GPANK1 GPATCH4 GPHN GPR137C GPR180 GPR39 GPRC5A GPX8 GRIK1 GRK3 GSPT1 GSS GTF2A1 GTF2H2 GTPBP8 GTSE1 GULP1 H2AC11 H2AZ2 H3-3B H3C6 HACD2 HADHA HAUS6 HDAC8 HECTD1 HERC5 HERC6 HEY2 HGD HIF1AN HINT3 HIPK1 HLA-A HLA-B HLA-C HLA-E HLA-F HLA-G HM13 HMGB1 HMGCS1 HMOX1 HNRNPC HNRNPUL1 HOMER2 HOMER3 HOXB7 HPGD HPS3 HPSE HRAS HS2ST1 HS6ST2 HSD17B1 HSP90AA1 HSP90AB1 HSP90B1 HSPA13 HSPA1A HSPA1B HSPA4 HSPA8 HSPB8 HSPD1 HSPH1 HTATSF1 IBA57 IDI1 IER5L IFI27 IFI35 IFI44 IFI44L IFI6 IFIH1 IFIT1 IFIT2 IFIT3 IFITM1 IFITM2 IFITM3 IFNAR1 IFNB1 IFNGR1 IFNL1 IFNL2 IFNL3 IFT57 IFT80 IGF1R IGFBP5 IGSF10 IKBIP IL13RA1 IL23A IL27RA ILF3 ILRUN IMMP1L ING3 INHBC INO80C INO80D INPP4B INPP5A INPP5F INSIG1 INSR INTS1 INTS11 INTS5 INTS9 IPO4 IQGAP1 IRAK1 IRF1 IRF9 IRS1 ISCU ISG15 ITGA8 ITGB1 ITGB5 ITPR2 IWS1 JADE1 JAK1 JMJD4 JUN KATNBL1 KBTBD2 KBTBD4 KCNK2 KDM1B KDM4B KHDC4 KHSRP KIAA0930 KIAA1549 KIF15 KIF22 KIF26A KIF4A KIF9 KITLG KLF4 KLF6 KLHDC4 KLHL20 KLHL22 KLHL24 KLHL27 KLHL36 KMO KMT2C KMT2E KPNA1 KRI1 KRIT1 L2HGDH LAMP1 LAMTOR1 LANCL2 LAPTM4B LARP4 LARP4B LCN2 LCOR LDLR LETM1 LGALS3BP LIG1 LIMA1 LIME1 LIPA LMAN1 LMBR1 LMNB2 LONP2 LPAR2 LRRC41 LRSAM1 LSG1 LSM14B LSM4 LSM5 LTAP1 LTO1 LUC7L LYPLA1 M6PR MACROH2A1 MAD2L1 MAFF MAGOH MAP2K2 MAP2K3 MAP3K2 MAP3K7 MAP4K4 MAPK1 MAPK13 MAPK1IP1L MAPKAP1 MARCHF6 MARCHF7 MARCKS MARVELD2 MATR3 MAZ MB21D2 MBD3 MBNL1 MBTPS1 MCL1 MCM4 MCM5 MCM7 MCMBP MCOLN3 MDC1 MDM2 MDN1 MDP1 ME1 ME2 MED13L MED16 MED22 MED6 MED7 MEF2B MEIS1 METTL1 MFN1 MFN2 MFSD6 MGAT4A MGP MGST1 MICALL1 MIDN MIGA1 MIS18BP1 MITF MLF1 MLLT10 MLLT3 MMP16 MNS1 MOB1A MOB3A MORF4L2 MOSPD1 MPHOSPH6 MPHOSPH9 MPPED2 MR1 MRM2 MRPL20 MRPL30 MRPL4 MRPS10 MRPS5 MSH6 MSI2 MSL1 MSRB2 MSTO1 MSX2 MT1F MT1H MT1HL1 MT1X MT2A MTG1 MTHFD2L MTMR12 MTPAP MTRF1 MTRF1L MTSS2 MTUS1 MYB MYBL2 MYCBP2 MYLIP MYO1B MYOF N4BP2L1 N4BP2L2 NAA40 NAB1 NABP1 NABP2 NAF1 NAMPT NAT14 NBEAL1 NBPF10 NBPF14 NCAPG NCK1 NCKAP1 NCLN NCOA3 NCOA5 NDE1 NDUFAF7 NEBL NECTIN2 NEDD1 NEIL2 NEK2 NELFB NEMF NET1 NEXMIF NF2 NFATC1 NFATC2IP NFE2L2 NFIA NFIB NFKB2 NFKBIZ NFS1 NFX1 NFYB NFYC NLE1 NMD3 NMU NNT NOL10 NOL9 NOP14 NOP56 NPC1 NPEPL1 NPIPB7 NPRL3 NPY1R NQO1 NR1D2 NR4A2 NRIP1 NRP1 NSD1 NSL1 NSUN4 NT5DC1 NTN4 NUAK1 NUB1 NUBPL NUCKS1 NUDT15 NUDT16L1 NUDT18 NUMB NUP43 NUSAP1 NXPE3 NXT2 OAS1 OAS2 OAS3 OASL OBSL1 OCIAD1 OGT OPA1 OPTN OSBPL6 OSTC P3H4 P4HB PA2G4 PACS2 PACSIN3 PAF1 PAK1IP1 PAPOLA PARP6 PARP9 PARVA PCDH19 PCDH7 PCDHB16 PCGF5 PCMTD1 PCNP PCYOX1 PCYT1A PCYT2 PDE4B PDE4DIP PDE6D PDE7A PDE8A PDE9A PDGFA PDLIM5 PDLIM7 PDPK1 PDXDC1 PEBP1 PEG10 PELI3 PELP1 PER1 PER2 PER3 PES1 PEX1 PGD PGPEP1 PHF12 PHF19 PHF23 PHKB PICALM PIF1 PIGC PIGW PIGY PIK3C2A PIP5K1A PKIA PKIB PKN3 PKP3 PLA2G12A PLAAT4 PLAC8 PLAGL1 PLCB4 PLEKHA5 PLEKHA6 PLEKHB2 PLK4 PLPBP PLSCR1 PMAIP1 PNO1 PNPLA8 PNRC2 POC1A POLD1 POLH POLR1G POLR2A POLR2D POLR2L POLR3B POLRMT POM121 PON2 PPA2 PPCDC PPFIA3 PPHLN1 PPIB PPIF PPP1CB PPP1R15A PPP1R37 PPP1R3C PPP2R1B PPP2R5C PPP3CA PPP3R1 PPP4R3A PPP5C PPTC7 PRDM15 PRELID3B PRIM2 PRIMA1 PRKAB1 PRKAR1A PRKDC PRP4K PRPF18 PRPF3 PRPF4 PRPF40A PRPF6 PRPS2 PRR14 PRR5 PRRC1 PRRC2A PRRT3 PRSS23 PRTFDC1 PSAP PSAT1 PSD3 PSD4 PSEN1 PSENEN PSMB8 PSMB9 PSMC3IP PSMD10 PSME4 PSMG3 PSPC1 PSPH PSRC1 PTDSS1 PTER PTGER2 PTGER4 PTGES PTGR1 PTK2 PTOV1 PTP4A1 PTPN11 PTPN12 PVR PWWP3B PYCR3 PYROXD1 R3HCC1 RAB14 RAB18 RAB1A RAB33B RAB37 RAB39B RAB5A RAB6A RABEP1 RABEP2 RABEPK RABL6 RAC1 RAD18 RAD21 RALA RALB RALGAPB RANBP2 RANBP9 RANGAP1 RAP1GAP RAP1GDS1 RAP2B RARG RARS2 RBAK RBFOX2 RBL1 RBM14 RBM15 RBM19 RBM22 RBM26 RBM3 RBM6 RC3H2 RCC1L RDX RECQL4 RECQL5 RERG RETREG3 RFC3 RFTN1 RFXAP RGPD1 RGS16 RGS17 RHBDD2 RHEB RHOA RHOB RHOBTB3 RHOU RIGI RIOK2 RIT1 RNASE4 RNASEH2C RNF166 RNF213 RNF40 RNF6 RNFT1 RP9 RPAP3 RPH3AL RPL31 RPL37 RPL37A RPP30 RPRD2 RPS21 RPS6KB1 RRM1 RRN3 RRP15 RRP36 RRP7A RSAD2 RSRC2 RSRP1 RUFY3 RWDD2B RYK S100A7 S100A8 S100P SAC3D1 SACK1H SACS SAE1 SAMD12 SAMD9 SAMHD1 SAPCD2 SAR1B SART1 SAT1 SAYSD1 SCAF11 SCAMP1 SCAMP4 SCARB2 SCLT1 SCNN1A SCOC SCYL2 SDHC SEC14L1 SEC23B SEC23IP SEC61A1 SEC63 SEL1L SELENOT SEMA3C SEPTIN6 SEPTIN9 SERTAD4 SETD5 SF3A2 SF3B1 SF3B3 SF3B6 SFSWAP SFT2D2 SFXN1 SFXN3 SFXN4 SGCB SGK3 SGO1 SGO2 SGPP1 SHFL SIGIRR SIN3A SINHCAF SKA3 SKIC3 SKIDA1 SKP2 SLC11A2 SLC12A5 SLC16A1 SLC16A6 SLC19A1 SLC1A4 SLC20A1 SLC25A11 SLC25A16 SLC25A21 SLC25A36 SLC25A37 SLC25A38 SLC25A45 SLC26A2 SLC2A4RG SLC30A5 SLC33A1 SLC35D4 SLC35E1 SLC37A4 SLC38A10 SLC39A6 SLC3A2 SLC4A2 SLC60A2 SLC66A1 SLC6A6 SLCO3A1 SLITRK6 SLU7 SMAD1 SMAD2 SMARCA2 SMARCD2 SMC2 SMC3 SMC5 SMG1 SMG5 SNAP23 SNAPC3 SNRNP25 SNX13 SNX21 SNX8 SOCS1 SOCS6 SOD2 SORT1 SOWAHC SOX13 SOX4 SP1 SP100 SP110 SP3 SPAG9 SPATA13 SPATA17 SPATA2L SPC24 SPC25 SPECC1L SPG7 SPOP SPTAN1 SPTBN1 SPTLC1 SQLE SRGAP1 SRGAP2C SRRT SRSF1 SRSF10 SRSF3 SRSF4 SRSF7 SRSF8 SSRP1 SSU72 ST7 ST8SIA4 STAMBPL1 STARD10 STAT1 STC2 STIP1 STK38 STMN3 STS STX16 STX3 SULF2 SUPT16H SURF2 SUSD2 SVIP SYDE2 SYK SYNCRIP SYNGR1 SYNPO2 SYPL1 SYT15 SYTL2 SYTL4 TACC3 TADA2B TAF15 TAF4B TAF9B TAGLN2 TANK TAP2 TAPT1 TARBP2 TARP TASOR2 TBC1D10B TBC1D20 TBL3 TCAF1 TCF7L2 TCN1 TCOF1 TEAD4 TELO2 TENT2 TENT5A TET2 TFDP1 TFG TFRC THADA THAP7 THOP1 THUMPD3 TIA1 TIAM1 TIGD1 TIMM10B TIMP3 TIPARP TIPE1 TIPIN TJP2 TK1 TKT TLE3 TM9SF3 TMA16 TMED2 TMED4 TMEFF2 TMEM101 TMEM107 TMEM129 TMEM165 TMEM201 TMEM223 TMEM230 TMEM245 TMEM259 TMEM45B TMEM50A TMEM63C TMEM70 TMEM9 TMF1 TMPO TMPRSS3 TNKS2 TNNT1 TOB1 TOMM40 TOMM40L TOP6BL TOR1AIP1 TOR3A TOX2 TOX3 TP53 TPCN2 TPD52 TPD52L1 TPI1 TPM1 TPM4 TPR TRA2A TRA2B TRAF4 TRAM1 TRAPPC10 TRIM16 TRIM23 TRIM59 TRMT10A TRMT1L TRMT2A TRMT2B TRMT6 TRNT1 TRPM7 TRRAP TSC22D3 TSLIG3B TSN TSPAN3 TSPAN31 TSR3 TTC12 TTC3 TTPAL TUBD1 TUG1 TUSC2 TWF1 TWSG1 TXN2 TXNDC5 TXNIP TXNL4B TXNRD1 TYSND1 UBA6 UBALD1 UBE2B UBE2G2 UBE2J1 UBE2J2 UBE2L6 UBE2M UBE2Z UBE3D UBLCP1 UBTF UBXN4 UEVLD UGGT2 UGT1A1 UGT1A3 UGT1A6 UGT1A9 UGT2B15 UHRF1 UNC93B1 UQCC3 USF3 USO1 USP10 USP16 USP34 USP37 USP42 USP47 USP9X UTP14A UTP23 UTP25 VAMP3 VAMP7 VASN VAV3 VDR VEGFA VMP1 VPS16 VPS26B VPS35 VPS41 VPS4A VTI1A WAC WARS1 WASHC4 WBP4 WDCP WDFY2 WDHD1 WDR1 WDR4 WDR43 WDR59 WNK1 WSB1 WTAP XAF1 XPO4 XRN2 YIPF5 YTHDF3 YWHAE YWHAZ ZBTB2 ZBTB24 ZBTB38 ZBTB42 ZC3H4 ZC3H7A ZC3HAV1 ZCCHC10 ZCCHC2 ZCCHC7 ZDHHC21 ZDHHC3 ZFP36 ZFP36L2 ZFR ZFYVE21 ZGPAT ZKSCAN1 ZMYM2 ZMYM4 ZMYND8 ZNF114 ZNF12 ZNF146 ZNF148 ZNF160 ZNF174 ZNF207 ZNF268 ZNF277 ZNF3 ZNF395 ZNF468 ZNF48 ZNF512B ZNF551 ZNF572 ZNF580 ZNF594 ZNF616 ZNF618 ZNF628 ZNF641 ZNF689 ZNF703 ZNF75A ZNF764 ZNF768 ZNF777 ZNF804A ZNF843 ZNF850 ZNHIT2 ZNRF2 ZWILCH
